Paper: PMC10875133
Source: Rummagene, which extracts columns of genes from supplementary tables. Genes are given as human symbols even where the study used another organism, and not in the table's order.

Column: fimmu-15-1337528.nxml-Table_3-Nearest_Gene
Genes (46): AGPAT1, AHI1, ANKRD55, CD58, CD6, CD69, CD80, CD86, CLEC16A, CXCR5, ELMO1, EOMES, EVI5, EXOC6, GALC, HLA-C, HLA-DPB1, HLA-DQB1, HLA-DRB1, HLA-DRB5, IL12A, IL20RA, IL2RA, IL7R, MAPK3, MICA, MMEL1, MYC, NADSYN1, PDCD6IP, POU5F1, REL, RGS14, RMI2, SKAP2, SLC44A2, SP140, STAT3, STAT4, TIMMDC1, TNFAIP3, TNFRSF1A, TNFSF14, TSBP1, TSFM, VMP1

Column: Table_2.docx-0-Nearest_gene_1
Genes (18): BCL10, CD58, CD6, CD69, CD80, CD86, CXCR5, EOMES, EVI5, HLA-C, HLA-DPB1, HLA-DQB1, HLA-DRB1, HLA-DRB5, IFI30, IL12A, IL20RA, IL2RA

Column: Table_2.docx-1-IL7R
Genes (14): LTBR, MICA, MYC, NCR3, REL, RGS1, SKAP2, SP140, STAT3, STAT4, TAGAP, TNFAIP3, TNFRSF1A, TNFSF14

Column: Table_2.docx-2-AHI1
Genes (17): AGPAT1, ANKRD55, C19orf44, CHERP, CLEC16A, DDAH1, ELMO1, EXOC6, FNDC1, GALC, MAPK3, MMEL1, NADSYN1, PDCD6IP, RMI2, TIMMDC1, ZC2HC1A

Column: Table_2.docx-3-PIK3R2
Genes (11): PKIA, POU5F1, RAD51B, RGS14, RGS21, RNF39, SLC44A2, TRIM31, TSFM, VMP1, ZFP36L1
